Paper: PMC6268100
Source: Rummagene, which extracts columns of genes from supplementary tables. Genes are given as human symbols even where the study used another organism, and not in the table's order.

Column: NIHMS79989-supplement-Supplementary_Table_3.xls-Control_0_to_1-ensembl_gene_id
Caption: cells were similarly modulated in TNF/MRT-, yet not in TNF/TPCA-1-treated cells (Figure 2d and **Supplementary Table 3**)
Genes (472): ABCB6, AGFG1, AGO2, AKAP12, AMIGO2, AMOTL2, ANKRD12, ANKRD33B, AREG, ARHGAP27, ARHGEF18, ARL14, ARL4C, ARL5B, ARRDC3, ATF3, ATF4, ATF5, ATP11B, ATXN7L3B, B2M, B4GALT1, B4GALT5, BAMBI, BASP1, BBC3, BBX, BCL2A1, BCL3, BCL9L, BDKRB2, BHLHE40, BID, BIRC2, BIRC3, BORCS6, BPGM, BRF2, BTG1, BTG2, BTG3, C1S, C9orf72, CA8, CAMSAP2, CAV1, CBX8, CCDC174, CCDC85B, CCL2, CCL20, CCL5, CCNL1, CD55, CD69, CD83, CD9, CDC42EP4, CDKN2AIP, CEBPB, CEBPD, CEBPG, CEMIP2, CEP120, CFLAR, CGAS, CHD2, CHD4, CHKA, CHMP1B, CLCF1, CLDN1, CLEC4E, CLIC4, CLK1, COXFA4L3, CPEB2, CPEB4, CREBRF, CREBZF, CSF1, CSF2, CSRNP1, CUL7, CX3CL1, CXCL1, CXCL2, CXCL3, CXCL5, CXCL8, CXCR4, CYLD, CYP1B1, DAPK3, DDX21, DDX3X, DHX9, DKK1, DRAM1, DRD1, DUSP1, DUSP10, DUSP16, DUSP3, DUSP4, DUSP5, DUSP6, E2F3, EBI3, EFNA1, EGR1, EGR3, EHBP1, EHD1, EIF1, EIF5, ELK3, ENC1, EPHA2, EPS8, EREG, ERRFI1, ETS1, ETS2, ETV3, F3, FAM107B, FAM220A, FAM222A, FAM43A, FAM53C, FANCF, FBXO48, FGD6, FGF18, FOS, FOSB, FOSL1, FOSL2, FOXC1, FRAT2, FSTL3, FTH1, FZD9, GABARAPL1, GADD45A, GADD45B, GATA6, GBP2, GBX2, GCH1, GCNT4, GDF15, GEM, GFPT2, GLRX, GNE, GTF2I, HELB, HHEX, HMGCS1, HMOX1, HOXB6, HOXC13, HPGD, HS3ST3B1, HSPA2, ICAM1, ICAM4, ICAM5, ICOSLG, ID1, ID2, IER2, IER5, IER5L, IFFO2, IFNAR2, IFNGR1, IGFBP1, IGFL1, IL10RB, IL1A, IL1B, IL32, ING1, INHBA, INO80, INSIG1, IRAK2, IRF1, IRS2, ITPKC, JADE2, JAG1, JUN, JUNB, JUND, KCNN3, KCTD6, KDM2A, KDM6B, KIF3C, KLF10, KLF3, KLF4, KLF6, KLHL11, LAMB3, LCORL, LDLR, LIF, LITAF, LOC102724428, LRRC8A, MAFF, MAFK, MAP2K3, MAP3K1, MAP3K14, MAP3K8, MAPK6, MARCHF8, MARCKS, MAT2A, MBNL2, MFHAS1, MMD, MMP7, MOB3C, MSANTD3, MSC, MTMR11, MXD1, MYC, N4BP3, NAB1, NAMPT, NCOA3, NCOA7, NCR3LG1, NEDD9, NEURL3, NFE2L2, NFIL3, NFKB1, NFKB2, NFKBIA, NFKBIB, NFKBID, NFKBIE, NFKBIZ, NINJ1, NIPAL4, NKX3-1, NNMT, NOCT, NOMO1, NPHS1, NR4A1, NR4A2, NR4A3, NRBF2, NSUN2, NUAK2, OGFRL1, OLR1, OPTN, ORC2, OSGIN2, OSR2, OTX1, PANX1, PAPPA, PARD6B, PATL1, PDE4B, PDGFB, PDK4, PFKFB3, PGM5, PHF12, PHF13, PHF23, PHLDA1, PHLDB2, PI3, PIM1, PIM3, PLAU, PLAUR, PLEKHG2, PLEKHG3, PLK2, PLPP3, PMAIP1, PMEPA1, PNRC1, PNRC2, POLR1F, PPIF, PPP1R15A, PPP1R15B, PPP1R3B, PPP1R3D, PPTC7, PRPF8, PTGER4, PTGES, PTGS2, PTTG1IP, PTX3, PVR, RAB34, RAB9A, RAC1, RASSF10, RBM24, RBM7, RC3H2, RCAN1, REL, RELB, REPIN1, RFFL, RFX2, RGS2, RGS3, RHCG, RHOB, RILPL2, RIPK2, RND1, RND3, RNF145, RNF19B, RNF223, ROR1, RUNDC1, S100A10, SAT1, SAV1, SDC4, SDCBP, SEC24A, SELE, SEMA4C, SERPINA3, SERPINB8, SERPINB9, SERPINE1, SERPINE2, SERTAD2, SERTAD3, SGCB, SH3RF1, SIN3A, SIRT1, SIX5, SKIDA1, SKIL, SLC12A7, SLC25A25, SLC25A37, SLC2A1, SLC2A6, SLC30A1, SLC35H1, SLC52A3, SLC6A6, SLC7A5, SLFN5, SMOX, SMURF1, SMURF2, SNAPC1, SOCS3, SOX2, SOX4, SOX9, SPRY4, SPSB2, SQSTM1, SRGN, STAT3, STAT5A, STC1, STX11, SWAP70, TCHH, TCIM, TENT5A, TFF1, TGIF1, TICAM1, TIFA, TLNRD1, TMBIM1, TMEM156, TMEM88, TMPO, TNF, TNFAIP1, TNFAIP2, TNFAIP3, TNFAIP6, TNFAIP8, TNFRSF10B, TNFRSF9, TNFSF15, TNFSF18, TNFSF9, TNIP1, TNRC6B, TOB1, TPM1, TPRA1, TRAF1, TRAF4, TRIB1, TRIML2, TRIP10, TSC22D1, TSC22D3, TTC21B, TUBB2A, TULP4, TXNIP, TXNRD1, TYK2, UGCG, UPP1, USP43, VAT1, VCAM1, VDR, VEGFA, VHL, WDCP, WEE1, WTAP, XBP1, YRDC, ZBTB10, ZBTB21, ZBTB38, ZBTB5, ZBTB7A, ZBTB7B, ZC3H12A, ZC3H12C, ZCCHC3, ZFP36, ZFP36L1, ZKSCAN4, ZNF101, ZNF133, ZNF184, ZNF224, ZNF281, ZNF398, ZNF416, ZNF555, ZNF609, ZNF620, ZNF627, ZNF641, ZNF703, ZNF786, ZNF799, ZNF8, ZNF92

Column: NIHMS79989-supplement-Supplementary_Table_3.xls-Control_0_to_1-hgnc_symbol; NIHMS79989-supplement-Supplementary_Table_3.xls-Control_0_to_1-symbol
Caption: cells were similarly modulated in TNF/MRT-, yet not in TNF/TPCA-1-treated cells (Figure 2d and **Supplementary Table 3**)
Genes (475): ABCB6, AGFG1, AGO2, AKAP12, AMIGO2, AMOTL2, ANKRD12, ANKRD33B, AREG, ARHGAP27, ARHGEF18, ARL14, ARL4C, ARL5B, ARRDC3, ATF3, ATF4, ATF5, ATP11B, ATXN7L3B, B2M, B4GALT1, B4GALT5, BAMBI, BASP1, BBC3, BBX, BCL2A1, BCL3, BCL9L, BDKRB2, BHLHE40, BID, BIRC2, BIRC3, BORCS6, BPGM, BRF2, BTG1, BTG2, BTG3, C1S, C9orf72, CA8, CAMSAP2, CAV1, CBX8, CCDC174, CCDC85B, CCL2, CCL20, CCL5, CCNL1, CD55, CD69, CD83, CD9, CDC42EP4, CDKN2AIP, CEBPB, CEBPD, CEBPG, CEMIP2, CEP120, CFLAR, CGAS, CHD2, CHD4, CHKA, CHMP1B, CLCF1, CLDN1, CLEC4E, CLIC4, CLK1, COXFA4L3, CPEB2, CPEB4, CREBRF, CREBZF, CSF1, CSF2, CSRNP1, CUL7, CX3CL1, CXCL1, CXCL2, CXCL3, CXCL5, CXCL8, CXCR4, CYLD, CYP1B1, DAPK3, DDX21, DDX3X, DHX9, DKK1, DRAM1, DRD1, DUSP1, DUSP10, DUSP16, DUSP3, DUSP4, DUSP5, DUSP6, DUSP8, E2F3, EBI3, EFNA1, EGR1, EGR3, EHBP1, EHD1, EIF1, EIF5, ELK3, ENC1, EPHA2, EPS8, EREG, ERRFI1, ETS1, ETS2, ETV3, F3, FAM107B, FAM220A, FAM222A, FAM43A, FAM53C, FANCF, FBXO48, FGD6, FGF18, FOS, FOSB, FOSL1, FOSL2, FOXC1, FRAT2, FSTL3, FTH1, FZD9, GABARAPL1, GADD45A, GADD45B, GATA6, GBP2, GBX2, GCH1, GCNT4, GDF15, GEM, GFPT2, GLRX, GNE, GTF2I, HELB, HHEX, HMGCS1, HMOX1, HOXB6, HOXC13, HPGD, HS3ST3B1, HSPA2, ICAM1, ICAM4, ICAM5, ICOSLG, ID1, ID2, IER2, IER3, IER5, IER5L, IFFO2, IFNAR2, IFNGR1, IFNGR2, IGFBP1, IGFL1, IL10RB, IL1A, IL1B, IL32, ING1, INHBA, INO80, INSIG1, IRAK2, IRF1, IRS2, ITPKC, JADE2, JAG1, JUN, JUNB, JUND, KCNN3, KCTD6, KDM2A, KDM6B, KIF3C, KLF10, KLF3, KLF4, KLF6, KLHL11, LAMB3, LCORL, LDLR, LIF, LITAF, LRRC8A, MAFF, MAFK, MAP2K3, MAP3K1, MAP3K14, MAP3K8, MAPK6, MARCKS, MAT2A, MBNL2, MFHAS1, MMD, MMP7, MOB3C, MSANTD3, MSC, MTMR11, MXD1, MYC, N4BP3, NAB1, NAMPT, NCOA3, NCOA7, NCR3LG1, NEDD9, NEURL3, NFE2L2, NFIL3, NFKB1, NFKB2, NFKBIA, NFKBIB, NFKBID, NFKBIE, NFKBIZ, NINJ1, NIPAL4, NKX3-1, NNMT, NOCT, NOMO1, NPHS1, NR4A1, NR4A2, NR4A3, NRBF2, NSUN2, NUAK2, OGFRL1, OLR1, OPTN, ORC2, OSGIN2, OSR2, OTX1, PALM2AKAP2, PANX1, PAPPA, PARD6B, PATL1, PDE4B, PDGFB, PDK4, PFKFB3, PGM5, PHF12, PHF13, PHF23, PHLDA1, PHLDB2, PI3, PIM1, PIM3, PLAU, PLAUR, PLEKHG2, PLEKHG3, PLK2, PLPP3, PMAIP1, PMEPA1, PNRC1, PNRC2, POLR1F, PPIF, PPP1R15A, PPP1R15B, PPP1R3B, PPP1R3D, PPTC7, PRPF8, PTGER4, PTGES, PTGS2, PTTG1IP, PTX3, PVR, RAB34, RAB9A, RAC1, RASSF10, RBM24, RBM7, RC3H2, RCAN1, REL, RELB, REPIN1, RFFL, RFX2, RGS2, RGS3, RHCG, RHOB, RILPL2, RIPK2, RND1, RND3, RNF145, RNF19B, RNF223, ROR1, RUNDC1, S100A10, SAT1, SAV1, SDC4, SDCBP, SEC24A, SELE, SEMA4C, SERPINA3, SERPINB8, SERPINB9, SERPINE1, SERPINE2, SERTAD2, SERTAD3, SGCB, SH3RF1, SIN3A, SIRT1, SIX5, SKIDA1, SKIL, SLC12A7, SLC25A25, SLC25A37, SLC2A1, SLC2A6, SLC30A1, SLC35H1, SLC52A3, SLC6A6, SLC7A5, SLFN5, SMOX, SMURF1, SMURF2, SNAPC1, SOCS3, SOD2, SOX2, SOX4, SOX9, SPRY4, SPSB2, SQSTM1, SRGN, STAT3, STAT5A, STC1, STX11, SWAP70, TCHH, TCIM, TENT5A, TFF1, TGIF1, TICAM1, TIFA, TLNRD1, TMBIM1, TMEM156, TMEM88, TMPO, TNF, TNFAIP1, TNFAIP2, TNFAIP3, TNFAIP6, TNFAIP8, TNFRSF10B, TNFRSF9, TNFSF15, TNFSF18, TNFSF9, TNIP1, TNRC6B, TOB1, TPM1, TPRA1, TRAF1, TRAF4, TRIB1, TRIML2, TRIP10, TSC22D1, TSC22D3, TTC21B, TUBB2A, TULP4, TXNIP, TXNRD1, TYK2, UGCG, UPP1, USP43, VAT1, VCAM1, VDR, VEGFA, VHL, WDCP, WEE1, WTAP, XBP1, YRDC, ZBTB10, ZBTB21, ZBTB38, ZBTB5, ZBTB7A, ZBTB7B, ZC3H12A, ZC3H12C, ZCCHC3, ZFP36, ZFP36L1, ZKSCAN4, ZNF101, ZNF133, ZNF184, ZNF224, ZNF281, ZNF398, ZNF416, ZNF555, ZNF609, ZNF620, ZNF627, ZNF641, ZNF703, ZNF786, ZNF799, ZNF8, ZNF92

Column: NIHMS79989-supplement-Supplementary_Table_3.xls-MRT_0_to_1-ensembl_gene_id
Caption: cells were similarly modulated in TNF/MRT-, yet not in TNF/TPCA-1-treated cells (Figure 2d and **Supplementary Table 3**)
Genes (331): AKAP12, AMIGO2, AMOTL2, ANKRD33B, AREG, ARL14, ARL4A, ARL5B, ARRDC3, ATF3, B3GNT5, B4GALT1, B4GALT5, BAMBI, BBC3, BCL2A1, BCL3, BDKRB2, BHLHE40, BIRC2, BIRC3, BPGM, BRD8, BTG1, BTG2, BTG3, CAMSAP2, CCDC85B, CCL2, CCL20, CCL5, CCNL1, CD55, CD69, CD83, CDC42EP4, CDKN2AIP, CEBPD, CFLAR, CHMP1B, CLCF1, CLDN1, CLEC4E, CLIC4, CLK1, CPEB2, CSF1, CSF2, CSRNP1, CTTNBP2NL, CX3CL1, CXCL1, CXCL2, CXCL3, CXCL5, CXCL8, CXCR4, CYLD, DDX21, DDX3X, DDX5, DENND3, DHX9, DKK1, DRAM1, DUSP1, DUSP10, DUSP4, DUSP5, DUSP6, EBI3, ECT2, EFNA1, EGR1, EGR3, EHD1, ELK3, ENC1, EPC2, EPHA2, EREG, ERRFI1, ETS1, ETS2, F3, FAM107B, FAM222A, FAM43A, FBXO48, FOS, FOSB, FOSL1, FOSL2, FRAT2, FSTL3, FZD9, GABARAPL1, GADD45B, GARRE1, GATA6, GBP2, GCH1, GCNT4, GEM, GFPT2, GSK3B, HELB, HILPDA, HMGCS1, HMOX1, HSPA2, ICAM1, ICOSLG, ID1, IER2, IER5, IER5L, IFNAR2, IFNGR1, IGFBP1, IGFL1, IL1A, IL1B, IL32, IL6ST, ING1, INHBA, INSIG1, IRAK2, IRF1, IRF2BPL, IRS2, ITGA5, ITPKC, JAG1, JUN, JUNB, KDM2A, KDM6B, KLF10, KLF3, KLF4, KLF6, KLHL15, LACTB, LDLR, LIF, LOXL2, MAFF, MAFK, MAP2K3, MAP3K1, MAP3K14, MAP3K8, MAPK6, MARCKS, MAT2A, MFHAS1, MMP7, MOB3C, MSANTD3, MSC, MTRF1L, MYC, MYO10, N4BP3, NCOA7, NCR3LG1, NEDD9, NFE2L2, NFIL3, NFKB1, NFKB2, NFKBIA, NFKBIB, NFKBID, NFKBIE, NFKBIZ, NINJ1, NKX3-1, NOCT, NPHS1, NR3C1, NR4A1, NR4A2, NR4A3, NRBF2, NUAK2, OGFRL1, OLR1, OSGIN2, OSR2, PANX1, PATL1, PDE4B, PDGFB, PDK4, PFKFB3, PGM5, PHLDA1, PI3, PIAS4, PIM1, PIM3, PLAU, PLEKHG2, PLK2, PMAIP1, PNRC1, PNRC2, POLR1F, PPP1R15A, PPP1R15B, PPTC7, PTGS2, PTPN2, PTTG1IP, PTX3, PURB, PYGB, RAB9A, RARRES1, RASSF10, RCAN1, REL, RELB, REPIN1, RGS2, RHCG, RHOB, RICTOR, RILPL2, RIPK2, RND1, RND3, RNF145, RNF19A, RNF19B, ROR1, S100A10, SAT1, SAV1, SDC4, SDCBP, SEC24A, SELE, SEMA4C, SERPINA3, SERPINB8, SERPINB9, SERPINE1, SERTAD2, SERTAD3, SGK1, SGO1, SIN3A, SIRT1, SIX5, SKIDA1, SLC25A37, SLC2A1, SLC2A6, SLC30A1, SLC38A1, SLC52A3, SLC6A6, SLFN5, SMOX, SNAPC1, SOCS3, SOX4, SOX9, SPAG9, SRGN, SSH1, STAT5A, STC1, STX11, SUCO, TBC1D8, TCHH, TCIM, TENT5A, TGIF1, TICAM1, TIFA, TMEM156, TMEM88, TNF, TNFAIP1, TNFAIP2, TNFAIP3, TNFAIP6, TNFRSF10B, TNFRSF9, TNFSF18, TNFSF9, TNIP1, TOB1, TRAF1, TRIB1, TRIP10, TSC22D1, TSC22D2, TSC22D3, TUBB2A, TXNRD1, UGCG, UPP1, USP43, VCAM1, VDR, VEGFA, VMP1, WTAP, XBP1, ZBTB10, ZBTB21, ZBTB5, ZC3H12A, ZC3H12C, ZCCHC3, ZFP36, ZFP36L1, ZNF101, ZNF134, ZNF140, ZNF281, ZNF526, ZNF620, ZNF92

Column: NIHMS79989-supplement-Supplementary_Table_3.xls-MRT_0_to_1-hgnc_symbol
Caption: cells were similarly modulated in TNF/MRT-, yet not in TNF/TPCA-1-treated cells (Figure 2d and **Supplementary Table 3**)
Genes (335): AKAP12, AMIGO2, AMOTL2, ANKRD33B, AREG, ARL14, ARL4A, ARL5B, ARRDC3, ATF3, B3GNT5, B4GALT1, B4GALT5, BAMBI, BBC3, BCL2A1, BCL3, BDKRB2, BHLHE40, BIRC2, BIRC3, BPGM, BRD8, BTG1, BTG2, BTG3, CAMSAP2, CCDC85B, CCL2, CCL20, CCL5, CCNL1, CD55, CD69, CD83, CDC42EP4, CDKN2AIP, CEBPD, CFLAR, CHMP1B, CLCF1, CLDN1, CLEC4E, CLIC4, CLK1, CPEB2, CSF1, CSF2, CSRNP1, CTTNBP2NL, CX3CL1, CXCL1, CXCL2, CXCL3, CXCL5, CXCL8, CXCR4, CYLD, DDX21, DDX3X, DDX5, DENND3, DHX9, DKK1, DRAM1, DUSP1, DUSP10, DUSP4, DUSP5, DUSP6, EBI3, ECT2, EFNA1, EGR1, EGR3, EHD1, ELK3, ENC1, EPC2, EPHA2, EREG, ERRFI1, ETS1, ETS2, F3, FAM107B, FAM222A, FAM43A, FBXO48, FOS, FOSB, FOSL1, FOSL2, FRAT2, FSTL3, FZD9, GABARAPL1, GADD45B, GARRE1, GATA6, GBP2, GCH1, GCNT4, GEM, GFPT2, GSK3B, HELB, HILPDA, HMGCS1, HMOX1, HSPA2, ICAM1, ICOSLG, ID1, IER2, IER3, IER5, IER5L, IFNAR2, IFNGR1, IFNGR2, IGFBP1, IGFL1, IL1A, IL1B, IL32, IL6ST, ING1, INHBA, INSIG1, IRAK2, IRF1, IRF2BPL, IRS2, ITGA5, ITPKC, JAG1, JUN, JUNB, KDM2A, KDM6B, KLF10, KLF3, KLF4, KLF6, KLHL15, LACTB, LDLR, LIF, LOXL2, LSM14A, MAFF, MAFK, MAP2K3, MAP3K1, MAP3K14, MAP3K8, MAPK6, MARCKS, MAT2A, MFHAS1, MMP7, MOB3C, MSANTD3, MSC, MTRF1L, MYC, MYO10, N4BP3, NCOA7, NCR3LG1, NEDD9, NFE2L2, NFIL3, NFKB1, NFKB2, NFKBIA, NFKBIB, NFKBID, NFKBIE, NFKBIZ, NINJ1, NKX3-1, NOCT, NPHS1, NR3C1, NR4A1, NR4A2, NR4A3, NRBF2, NUAK2, OGFRL1, OLR1, OSGIN2, OSR2, PANX1, PATL1, PDE4B, PDGFB, PDK4, PFKFB3, PGM5, PHLDA1, PI3, PIAS4, PIM1, PIM3, PLAU, PLEKHG2, PLK2, PMAIP1, PNRC1, PNRC2, POLR1F, PPP1R15A, PPP1R15B, PPTC7, PTGS2, PTPN2, PTTG1IP, PTX3, PURB, PYGB, RAB9A, RARRES1, RASSF10, RCAN1, REL, RELB, REPIN1, RGS2, RHCG, RHOB, RICTOR, RILPL2, RIPK2, RND1, RND3, RNF145, RNF19A, RNF19B, ROR1, S100A10, SAT1, SAV1, SDC4, SDCBP, SEC24A, SELE, SEMA4C, SERPINA3, SERPINB8, SERPINB9, SERPINE1, SERTAD2, SERTAD3, SGK1, SGO1, SIN3A, SIRT1, SIX5, SKIDA1, SLC25A37, SLC2A1, SLC2A6, SLC30A1, SLC38A1, SLC52A3, SLC6A6, SLFN5, SMOX, SNAPC1, SOCS3, SOD2, SOX4, SOX9, SPAG9, SRGN, SSH1, STAT5A, STC1, STX11, SUCO, TBC1D8, TCHH, TCIM, TENT5A, TGIF1, TICAM1, TIFA, TMEM156, TMEM88, TNF, TNFAIP1, TNFAIP2, TNFAIP3, TNFAIP6, TNFRSF10B, TNFRSF9, TNFSF18, TNFSF9, TNIP1, TOB1, TRAF1, TRIB1, TRIP10, TSC22D1, TSC22D2, TSC22D3, TUBB2A, TXNRD1, UGCG, UPP1, USP43, VCAM1, VDR, VEGFA, VMP1, WTAP, XBP1, ZBTB10, ZBTB21, ZBTB5, ZC3H12A, ZC3H12C, ZCCHC3, ZFP36, ZFP36L1, ZNF101, ZNF134, ZNF140, ZNF281, ZNF526, ZNF620, ZNF92

Column: NIHMS79989-supplement-Supplementary_Table_3.xls-TPCA_0_to_1-ensembl_gene_id
Caption: cells were similarly modulated in TNF/MRT-, yet not in TNF/TPCA-1-treated cells (Figure 2d and **Supplementary Table 3**)
Genes (164): AGO3, AMIGO2, ANKRD1, AREG, ARL5B, ATF3, BBC3, BCL3, BHLHE40, BIRC3, BMP4, BTG1, BTG2, CCL2, CCL20, CD55, CEBPB, CEBPD, CEBPG, CEP120, CHMP1B, CLCC1, CLCF1, COQ10B, CPD, CPEB2, CSF1, CSRNP1, CXCL1, CXCL2, CXCL3, CXCL5, CXCL8, CYCS, DDIT3, DDIT4, DDX17, DGKD, DHX36, DNAJB9, DRD1, DUSP1, DUSP10, DUSP4, DUSP5, DUSP6, E2F6, EFNA1, EGR1, EIF1, ELF3, ELL2, ENC1, ENTPD6, EREG, ERRFI1, FBXO48, FOS, FOSL2, GDF15, GEM, GFPT1, GNE, GTF2H3, HNRNPA3, ID1, IER2, IER5, IRAK2, IRF1, IRS2, JAG1, JUN, JUNB, JUND, KBTBD2, KDM2A, KLF10, KLF11, KLF6, LIF, LOC102723553, LOC102724428, MAFG, MAFK, MAP3K14, MAP3K8, MAPK6, MAT2A, MCL1, MKKS, MXD1, MYC, MYO1E, NCOA7, NEDD9, NET1, NFE2L2, NFIL3, NFKB2, NFKBIA, NFKBIE, NFKBIZ, NOCT, NR4A1, NR4A2, NUAK2, OPTN, OSGIN2, PAPPA, PDE4D, PFKFB3, PHLDA1, PIAS4, PIM1, PIM3, PLAU, PLEKHM3, PLK2, PMAIP1, PNRC1, PNRC2, PPP1R15A, PPP1R15B, PPTC7, PTGS2, RASSF9, RELB, RHOB, RIPK2, RND1, RND3, SAT1, SDC4, SDE2, SERTAD2, SH3RF1, SIRT1, SLC38A2, SNW1, SOCS3, SOX9, SPRY4, TCIM, TGIF1, TIFA, TM4SF1, TNFAIP2, TNFAIP3, TNFRSF10A, TNFRSF10B, TRIB1, TSNAX, TXNRD1, UGCG, XBP1, ZBTB10, ZC3H12A, ZFP36, ZFP36L1, ZFP36L2, ZNF24, ZNF264, ZNF281

Column: NIHMS79989-supplement-Supplementary_Table_3.xls-TPCA_0_to_1-hgnc_symbol
Caption: cells were similarly modulated in TNF/MRT-, yet not in TNF/TPCA-1-treated cells (Figure 2d and **Supplementary Table 3**)
Genes (164): AGO3, AMIGO2, ANKRD1, AREG, ARL5B, ATF3, BBC3, BCL3, BHLHE40, BIRC3, BMP4, BTG1, BTG2, CCL2, CCL20, CD55, CEBPB, CEBPD, CEBPG, CEP120, CHMP1B, CLCC1, CLCF1, COQ10B, CPD, CPEB2, CSF1, CSRNP1, CXCL1, CXCL2, CXCL3, CXCL5, CXCL8, CYCS, DDIT3, DDIT4, DDX17, DGKD, DHX36, DNAJB9, DRD1, DUSP1, DUSP10, DUSP4, DUSP5, DUSP6, E2F6, EFNA1, EGR1, EIF1, ELF3, ELL2, ENC1, ENTPD6, EREG, ERRFI1, FBXO48, FOS, FOSL2, GDF15, GEM, GFPT1, GNE, GTF2H3, HNRNPA3, ID1, IER2, IER3, IER5, IRAK2, IRF1, IRS2, JAG1, JUN, JUNB, JUND, KBTBD2, KDM2A, KLF10, KLF11, KLF6, LIF, MAFG, MAFK, MAP3K14, MAP3K8, MAPK6, MAT2A, MCL1, MKKS, MXD1, MYC, MYO1E, NCOA7, NEDD9, NET1, NFE2L2, NFIL3, NFKB2, NFKBIA, NFKBIE, NFKBIZ, NOCT, NR4A1, NR4A2, NUAK2, OPTN, OSGIN2, PAPPA, PDE4D, PFKFB3, PHLDA1, PIAS4, PIM1, PIM3, PLAU, PLEKHM3, PLK2, PMAIP1, PNRC1, PNRC2, PPP1R15A, PPP1R15B, PPTC7, PTGS2, RASSF9, RELB, RHOB, RIPK2, RND1, RND3, SAT1, SDC4, SDE2, SERTAD2, SH3RF1, SIRT1, SLC38A2, SNW1, SOCS3, SOD2, SOX9, SPRY4, TCIM, TGIF1, TIFA, TM4SF1, TNFAIP2, TNFAIP3, TNFRSF10A, TNFRSF10B, TRIB1, TSNAX, TXNRD1, UGCG, XBP1, ZBTB10, ZC3H12A, ZFP36, ZFP36L1, ZFP36L2, ZNF24, ZNF264, ZNF281

Column: NIHMS79989-supplement-Supplementary_Table_2.xlsx-01_log2_quant-Gene_names
Caption: from complex-I, whereas NEMO is still recruited to it, albeit poorly (Figure 1a and **Supplementary table 2**)
Genes (239): ABLIM1, ACTG1, ACTN4, ALDH3A1, ALYREF, ARPC1B, ASPH, ATP2A2, ATP5MK, AZI2, BANF1, BCLAF1, BIRC2, BIRC3, BRD10, CALML5, CAPZA1, CAPZA2, CAPZB, CAV1, CHUK, CLTC, COL4A1, COPA, COPB2, COPE, COXFA4, CRIP1, DCD, DDX17, DHX15, DNAJA2, DSC1, DSG1, EEF1D, EEF2, EIF2S2, EIF4B, EMD, ERH, ETF1, EWSR1, FAU, FLII, FLNA, FOXP4, FUS, FXR1, G6PD, GLDC, GRN, H1-10, HBA2, HNRNPH1, HNRNPL, HSD17B12, HSP90AB1, HSPD1, HTRA2, IKBKB, IKBKE, IKBKG, IMMT, JAK1, KCTD5, KIF11, KRT1, KRT18, LACTB, LDHB, LGALS1, LIMCH1, LMNA, LMO7, LRRC59, LRRFIP2, MAP1B, MGST1, MIF, MISP, MPRIP, MVP, MYBBP1A, MYCBP, MYH10, MYH14, MYH9, MYL6B, MYO1B, MYO1C, MYO5A, MYO5C, MYO6, NCAM2, NONO, NPM1, NUCLEOLIN, OCIAD2, OTUD4, PABPC1, PAWR, PCNA, PFKFB3, PGAM5, PHB2, PIP, PLOD2, PPP1R12A, PRDX1, PRKDC, PRMT5, PSMA5, PTBP1, RACK1, RAI14, RAN, RB1CC1, RBCK1, RCC2, REEP5, RIPK1, RNF31, RPA1, RPA2, RPA3, RPL10A, RPL11, RPL13, RPL14, RPL15, RPL18, RPL18A, RPL19, RPL21, RPL22, RPL23, RPL23A, RPL27, RPL28, RPL29, RPL30, RPL31, RPL32, RPL34, RPL35A, RPL36, RPL37A, RPL38, RPL4, RPL6, RPL8, RPL9, RPLP1, RPLP2, RPS11, RPS12, RPS13, RPS14, RPS15, RPS16, RPS17, RPS18, RPS19, RPS20, RPS23, RPS24, RPS25, RPS27, RPS29, RPS3, RPS3A, RPS4X, RPS5, RPS6, RPS7, RPS8, RPS9, RTCB, S100A10, S100A4, S100A6, S100A8, S100A9, SCYL2, SEMG1, SEMG2, SERPINE1, SERPINE2, SF1, SFPQ, SHARPIN, SLC25A1, SLC25A11, SLC25A3, SLC25A5, SLC3A2, SNRPE, SPATA2, SRP14, SRSF1, SRSF7, SSBP1, STK38, STPG2, TAB2, TAF15, TANK, TBK1, TCOF1, TECR, THRAP3, TMEM263, TNF, TNFAIP3, TNFRSF1A, TNFSF10, TNIP2, TNRC6B, TPM1, TPM2, TRADD, TRAF2, TRIM21, TUBA1B, TUBAL3, TUBB3, TUBB8, TUFM, TXN, U2AF2, UBP1, UGDH, VDAC1, VDAC2, WDR77, WRNIP1, XRCC6, YWHAG, YWHAZ

Column: NIHMS79989-supplement-Supplementary_Table_2.xlsx-02_controls_filter-Gene_names
Caption: from complex-I, whereas NEMO is still recruited to it, albeit poorly (Figure 1a and **Supplementary table 2**)
Genes (51): ALDH3A1, ATP2A2, ATP5MK, BIRC2, BIRC3, CHUK, COPE, COXFA4, CRIP1, DNAJA2, DSC1, HTRA2, IKBKB, IKBKE, IKBKG, IMMT, JAK1, LMO7, OCIAD2, PCNA, PLOD2, PRKDC, RACK1, RBCK1, RCC2, RIPK1, RNF31, RPA2, S100A4, S100A8, SERPINE1, SERPINE2, SHARPIN, SLC25A11, SLC3A2, SPATA2, TAB2, TANK, TBK1, TNF, TNFAIP3, TNFRSF1A, TNIP2, TRADD, TRAF2, TUBB3, TUFM, UGDH, VDAC2, XRCC6, YWHAG

Column: NIHMS79989-supplement-Supplementary_Table_2.xlsx-03_CRAPome_filter-Gene
Caption: from complex-I, whereas NEMO is still recruited to it, albeit poorly (Figure 1a and **Supplementary table 2**)
Genes (50): ALDH3A1, ATP2A2, ATP5MK, BIRC2, BIRC3, CHUK, COPE, COXFA4, CRIP1, DNAJA2, DSC1, HTRA2, IKBKB, IKBKE, IKBKG, IMMT, JAK1, LMO7, OCIAD2, PCNA, PLOD2, PRKDC, RACK1, RBCK1, RCC2, RIPK1, RNF31, RPA2, S100A4, S100A8, SERPINE1, SERPINE2, SHARPIN, SLC25A11, SLC3A2, SPATA2, TAB2, TANK, TBK1, TNFAIP3, TNFRSF1A, TNIP2, TRADD, TRAF2, TUBB3, TUFM, UGDH, VDAC2, XRCC6, YWHAG

Column: NIHMS79989-supplement-Supplementary_Table_2.xlsx-04_detection_filter-Gene_names
Caption: from complex-I, whereas NEMO is still recruited to it, albeit poorly (Figure 1a and **Supplementary table 2**)
Genes (34): ALDH3A1, BIRC2, BIRC3, CHUK, COXFA4, CRIP1, CYLD, HTRA2, IKBKB, IKBKE, IKBKG, JAK1, MAP3K7, OCIAD2, PLOD2, RBCK1, RIPK1, RNF31, S100A4, SERPINE1, SERPINE2, SHARPIN, SPATA2, TAB2, TANK, TBK1, TNF, TNFAIP3, TNFRSF1A, TNIP2, TRADD, TRAF2, TUBB3, UGDH

Column: NIHMS79989-supplement-Supplementary_Table_2.xlsx-05_STRING_filter-Gene_names
Caption: from complex-I, whereas NEMO is still recruited to it, albeit poorly (Figure 1a and **Supplementary table 2**)
Genes (33): ALDH3A1, BIRC2, BIRC3, CHUK, COXFA4, CRIP1, HTRA2, IKBKB, IKBKE, IKBKG, JAK1, MAP3K7, OCIAD2, PLOD2, RBCK1, RIPK1, RNF31, S100A4, SERPINE1, SERPINE2, SHARPIN, SPATA2, TAB2, TANK, TBK1, TNF, TNFAIP3, TNFRSF1A, TNIP2, TRADD, TRAF2, TUBB3, UGDH

Column: NIHMS79989-supplement-Supplementary_Table_2.xlsx-05_STRING_filter-Protein_ID; NIHMS79989-supplement-Supplementary_Table_2.xlsx-07_final_list-Protein_name
Caption: from complex-I, whereas NEMO is still recruited to it, albeit poorly (Figure 1a and **Supplementary table 2**)
Genes (15): BIRC2, CYLD, IKBKG, RBCK1, RNF31, SPATA2, TAB2, TANK, TBK1, TNF, TNFAIP3, TNFRSF1A, TNIP2, TRADD, TRAF2

Column: NIHMS79989-supplement-Supplementary_Table_2.xlsx-06_string_interactions-node1
Caption: from complex-I, whereas NEMO is still recruited to it, albeit poorly (Figure 1a and **Supplementary table 2**)
Genes (22): BIRC2, BIRC3, CHUK, CYLD, HTRA2, IKBKB, IKBKE, IKBKG, MAP3K7, RBCK1, RIPK1, RNF31, SHARPIN, TAB2, TANK, TBK1, TNF, TNFAIP3, TNIP1, TNIP2, TRADD, TRAF2

Column: NIHMS79989-supplement-Supplementary_Table_2.xlsx-06_string_interactions-node2
Caption: from complex-I, whereas NEMO is still recruited to it, albeit poorly (Figure 1a and **Supplementary table 2**)
Genes (22): BIRC2, BIRC3, CHUK, CYLD, HTRA2, IKBKE, IKBKG, MAP3K7, RBCK1, RIPK1, RNF31, SHARPIN, SPATA2, TAB2, TANK, TBK1, TNF, TNFAIP3, TNFRSF1A, TNIP2, TRADD, TRAF2

Column: NIHMS79989-supplement-Supplementary_Table_2.xlsx-07_final_list-Gene_name
Caption: from complex-I, whereas NEMO is still recruited to it, albeit poorly (Figure 1a and **Supplementary table 2**)
Genes (24): BIRC2, BIRC3, CHUK, CYLD, HTRA2, IKBKB, IKBKE, IKBKG, MAP3K7, RBCK1, RIPK1, RNF31, SHARPIN, SPATA2, TAB2, TANK, TBK1, TNF, TNFAIP3, TNFRSF1A, TNIP1, TNIP2, TRADD, TRAF2

Column: NIHMS79989-supplement-Supplementary_Table_5.xlsx-01_log2_quant-Gene_names
Caption: TANK and TRAF2 this analysis only identified known TBK1 interactors37 (Figure 6c, d and **Supplementary table 5**)
Genes (111): ARPC5L, AZI2, CALM1, CCDC102A, CDH15, CER1, CMTM8, CNBP, CNTLN, CTTN, DBN1, DDX60L, DOCK7, EFCAB14, EIF4B, ERC1, ERH, FAU, FHOD1, FLII, FN1, HMX2, HNRNPA1, HNRNPA2B1, HNRNPC, HNRNPM, HNRNPU, ITGAX, KRT18, LACTB, LIMA1, LIMCH1, LMNA, LMO7, LRRC59, LRRFIP2, LSM12, LUZP1, MISP, MPRIP, MTPAP, MVP, MYH10, MYH14, MYH9, MYL6, MYO1C, MYO5A, MYO6, NPM1, NUCLEOLIN, PAWR, PCM1, PFKFB2, PFKFB3, PPP1R12A, PPP1R12B, RAB3GAP2, RPL11, RPL12, RPL13, RPL14, RPL15, RPL17, RPL18A, RPL19, RPL28, RPL29, RPL31, RPL32, RPL34, RPL36, RPL37, RPL4, RPL6, RPL7, RPL7A, RPL8, RPS11, RPS16, RPS2, RPS20, RPS24, RPS25, RPS26, RPS28, RPS29, RPS3A, RPS6, RPS8, SHROOM3, SLIRP, SPECC1L, SPHK2, SRP9, SSBP1, STOM, SVIL, TANK, TBK1, TBKBP1, TMOD3, TPM1, TPM3, TPM4, TRAF2, TRIM21, TWF1, TYW1, VIM, YWHAG

Column: NIHMS79989-supplement-Supplementary_Table_5.xlsx-02_control_filter-Gene_names; NIHMS79989-supplement-Supplementary_Table_5.xlsx-03_crapome_filter-Gene_names
Caption: TANK and TRAF2 this analysis only identified known TBK1 interactors37 (Figure 6c, d and **Supplementary table 5**)
Genes (9): AZI2, EIF4B, PFKFB3, RPS29, SLIRP, TANK, TBK1, TBKBP1, TRAF2

Column: NIHMS79989-supplement-Supplementary_Table_5.xlsx-04_STRING_filter-Gene_names
Caption: TANK and TRAF2 this analysis only identified known TBK1 interactors37 (Figure 6c, d and **Supplementary table 5**)
Genes (6): AZI2, PFKFB3, TANK, TBK1, TBKBP1, TRAF2

Column: NIHMS79989-supplement-Supplementary_Table_5.xlsx-06_TBK1_interactors-Gene_name
Caption: TANK and TRAF2 this analysis only identified known TBK1 interactors37 (Figure 6c, d and **Supplementary table 5**)
Genes (5): AZI2, TANK, TBK1, TBKBP1, TRAF2
